Source: Rummagene, which extracts columns of genes from supplementary tables. Genes are given as human symbols even where the study used another organism, and not in the table's order.

Genes (89): ABCG2 ACER2 ADCY7 ADGRE5 AHSP ANKS1A ASCL2 ATP12A ATP8B1 C1QTNF6 C6orf141 CAST CD47 CDYL2 CHPT1 CLDN3 CSGALNACT1 DLX3 DLX5 EGFR ENPEP FADS3 FGF1 FGF18 FYB1 GATA2 GATA3 GRHL1 HSD3B1 INSL4 ITGB4 KRT18 KRT8 KRT80 LEP LY6G6C MAGEA8 MBNL3 MET MGLL MPP1 MRGPRX1 MTUS1 MTUS2 MYO5B MYO7A NOTUM OGFRL1 PDGFC PGF PIEZO1 PKD1L2 PKIB PLAC8 PLEKHA6 PSCA PSD4 PTGES PTPN3 RAB25 RARRES1 RIN3 RPS6KA4 S100A4 S100P SERPINB9 SH3TC1 SLC12A3 SLC15A2 SLC16A13 SLC19A3 SLC30A2 SLC34A2 SLC44A3 SP6 SPDEF STARD10 STS SYNJ2 TACSTD2 TCAF2 TFAP2A TMC5 TRIM29 TSPAN15 VGLL1 WNT7A XAGE3 ZFAT
Column: mmc6.xlsx-Sheet1-Gene
Caption: million mapped reads [RPKM] > 1 in at least one of our RNA-seq samples (**Table S5**)  Table S5. Expression of Trophoblast-Specific Genes in RNA-Seq Samples, Related to Figure 3Expression data used to generate Figure 3D

Genes (88): ABCG2 ACER2 ADCY7 AHSP ANKS1A ASCL2 ATP12A ATP8B1 C1QTNF6 C6orf141 CAST CD47 CDYL2 CHPT1 CLDN3 CSGALNACT1 DLX3 DLX5 EGFR ENPEP FADS3 FGF1 FGF18 FYB1 GATA2 GATA3 GRHL1 HSD3B1 INSL4 ITGB4 KRT18 KRT8 KRT80 LEP LY6G6C MAGEA8 MBNL3 MET MGLL MPP1 MRGPRX1 MTUS1 MTUS2 MYO5B MYO7A NOTUM OGFRL1 PDGFC PGF PIEZO1 PKD1L2 PKIB PLAC8 PLEKHA6 PSCA PSD4 PTGES PTPN3 RAB25 RARRES1 RIN3 RPS6KA4 S100A4 S100P SERPINB9 SH3TC1 SLC12A3 SLC15A2 SLC16A13 SLC19A3 SLC30A2 SLC34A2 SLC44A3 SP6 SPDEF STARD10 STS SYNJ2 TACSTD2 TCAF2 TFAP2A TMC5 TRIM29 TSPAN15 VGLL1 WNT7A XAGE3 ZFAT
Column: mmc6.xlsx-Sheet1-Symbol

Genes (2017): AADACL4 ABCA4 ABCB9 ABCC6 ABCC9 ABCG5 ABHD12B ABO ABRA ACACB ACBD6 ACER1 ACP1 ACP4 ACP5 ACR ACSF3 ACSM5 ACTB ACTL8 ACTL9 ACTN4 ACTR3B ACY3 ADAMTSL2 ADAP1 ADARB1 ADGRA1 ADGRD1 ADGRE2 ADM2 ADRA1B AEBP2 AFF2 AGAP2 AGBL1 AGFG1 AGO1 AGTR1 AGXT AHSP AIMP1 AKAP14 AKT1S1 ALDH1A1 ALDH1A3 ALDH5A1 ALDOB ALG1L2 ALKBH2 ALOX12 ALPI ALPP AMBP AMER3 ANAPC1 ANAPC16 ANGPT2 ANKMY1 ANKRD2 ANKRD20A1 ANKRD29 ANKRD30BL ANKRD37 ANKRD44 ANKRD46 ANKRD55 ANKRD62 ANKRD65 ANKRD7 ANXA8L1 AP1M2 AP3S2 APBB1IP APC APOBEC1 APOBEC3A APOBR APOC3 APOL1 APOOL AQP1 AQP10 AQP12A AQP12B AQP7 AQP8 ARB2A ARHGAP33 ARHGAP36 ARHGAP8 ARHGDIB ARHGEF15 ARHGEF19 ARHGEF35 ARHGEF5 ARHGEF6 ARL14EPL ARL4A ARMC3 ARMC5 ARMCX1 ARMCX4 ARMS2 ARPC1B ARSF ARSH ARSL ART1 ASB10 ASB11 ASB18 ASB4 ASPDH ASPG ATCAY ATE1 ATF5 ATF6 ATG4C ATG4D ATG5 ATIC ATOH8 ATP1A4 ATP4A ATP6AP1 ATP6AP2 ATP6V0A1 ATP6V0A4 ATP6V1G2 ATP8A2 ATP9A ATRX ATXN3 AVP AXDND1 AZGP1 AZU1 B3GALNT1 BAG2 BANF2 BANK1 BANP BATF BCL2A1 BCL2L10 BDH1 BDP1 BEST2 BET1 BEX1 BEX5 BHMT BHMT2 BIN2 BNIP5 BOD1L2 BOLL BPI BPIFA3 BPIFB2 BPIFB3 BPIFC BRCA2 BRCC3 BRD3 BRDT BRICD5 BRWD1 BSG BSND BSPH1 BST1 BTN1A1 BTNL2 BTNL8 BTNL9 C10orf95 C11orf16 C11orf21 C11orf96 C13orf46 C14orf180 C15orf61 C16orf89 C17orf107 C19orf25 C19orf33 C1D C1GALT1C1L C1QB C1QTNF3 C1QTNF8 C1S C1orf226 C1orf87 C22orf42 C2orf80 C4orf54 C5AR2 C5orf58 C5orf63 C6orf118 C6orf132 C7orf33 C9orf43 C9orf57 CAB39 CABP2 CABYR CACNA2D2 CACNA2D4 CALCB CALHM2 CALHM3 CALML6 CALN1 CAMK2A CAMK2B CAMK4 CAMKK2 CAMP CANX CAPN12 CAPN13 CAPN2 CAPN3 CAPN6 CAPN9 CAPNS1 CAPS CAPS2 CARD14 CARS1 CASP10 CASP7 CASP8 CAT CATIP CATSPERT CBFA2T3 CBLB CBLC CBLL2 CCDC120 CCDC125 CCDC150 CCDC166 CCDC170 CCDC183 CCDC197 CCDC198 CCDC47 CCDC68 CCDC69 CCDC74A CCDC9 CCIN CCK CCKAR CCL17 CCN5 CCNP CCSAP CCSER2 CCT3 CD22 CD274 CD300C CD300LB CD300LD CD300LF CD302 CD33 CD34 CD4 CD40 CD81 CD82 CD8A CD93 CDC42EP3 CDH1 CDH17 CDH7 CDK20 CDON CEACAM18 CEACAM20 CENPVL1 CENPVL2 CEP295 CEP85 CERS3 CETP CFAP100 CFAP300 CFAP43 CFAP97D2 CFC1 CFDP1 CFHR5 CFLAR CFP CGB1 CGB2 CGB3 CGB5 CGB8 CGN CGREF1 CHAC1 CHAF1B CHFR CHI3L2 CHP2 CHPT1 CHRM1 CHRM4 CHRNA3 CHRNA4 CHRNB3 CHST4 CHUK CIB4 CIMAP1B CIMAP1C CIMAP1D CIMIP1 CIMIP2C CKLF CLCN4 CLDN11 CLDN14 CLDN18 CLDN24 CLDN25 CLDN34 CLDN4 CLDN5 CLEC10A CLEC14A CLEC17A CLEC18B CLEC18C CLEC3A CLIC3 CLNS1A CLPS CLTB CLXN CMAS CNFN CNIH4 CNPY1 CNTN2 COASY COG5 COG7 COL14A1 COL20A1 COL6A3 COL8A2 COMMD7 COMT COPS9 COX4I1 COX5A CPA6 CPE CPHXL CPLX2 CPNE1 CPNE3 CPNE4 CPQ CR1L CRACR2A CRCP CREB3L1 CREB5 CREBZF CRH CRK CRNKL1 CROCC2 CRYGC CSAG1 CSAG3 CSF1R CSF2RA CSH1 CSNK2A3 CST6 CT45A5 CT47A11 CT47A12 CT55 CT83 CTAGE1 CTHRC1 CTPS2 CTRC CTSB CTSF CTSO CTXN3 CXCL5 CYB5B CYGB CYP11B2 CYP19A1 CYP1A2 CYP26C1 CYP2C18 CYP2E1 CYP2W1 CYP4X1 CYTL1 D2HGDH DAG1 DAGLB DAPP1 DAW1 DBH DCAF12L2 DCAF8L1 DCDC2C DDB2 DDO DDRGK1 DDX43 DDX53 DEFB1 DEFB124 DEFB129 DEFB136 DENND10 DENND2A DENND6A DEPDC7 DEUP1 DHRS4L2 DHRS7B DHRSX DHX15 DHX33 DIO1 DIPK1C DLEC1 DMBX1 DMRTA1 DMRTC1 DMRTC2 DNAAF6 DNAH17 DNAH6 DNAH8 DNAI2 DNAJC15 DNAJC18 DNAJC2 DNAJC7 DNM1L DOC2A DOCK2 DPEP2NB DPEP3 DPM2 DPPA2 DPPA5 DPYSL3 DRC11 DRC11L DRC2 DRD5 DSG3 DTX1 DUOX1 DUOXA1 DUSP19 DUSP23 DUSP26 DUXB DVL3 DYNC2I1 DYNLT3 E2F6 EBNA1BP2 EBP ECE2 ECHDC3 ECM1 ECPAS EDARADD EDDM3B EDF1 EDNRA EDNRB EEF1A1 EEF2K EEFSEC EFCAB13 EFCAB9 EFHC2 EGFL6 EGFL7 EHHADH EID1 EIF2AK1 EIF2B3 EIF2D EIF3L EIF5AL1 ELANE ELF5 ELMO3 ELMOD3 ELOA2 EMC10 EML1 ENG ENGASE ENKUR ENPP2 ENPP7 ENTHD1 EPB41L3 EPHX4 EPPIN EPS8L2 EPSTI1 EQTN ERCC6L ERICH3 ERLN ERMN ERN1 ERN2 ERVFRD-1 ERVMER34-1 ERVV-2 ERVW-1 ESYT3 ETNPPL ETV4 EVPL EXD2 EXO5 EXOC6 EXOC6B EYA4 EZH1 EZHIP F10 F5 F7 FABP1 FAM110B FAM114A1 FAM117A FAM13B FAM151A FAM153A FAM162B FAM163B FAM193B FAM217A FAM217B FAM236A FAM236D FAM240A FAM24B FAM47A FAM47C FAM9A FANCA FANCL FBXL4 FBXO25 FBXO28 FBXO4 FBXO6 FBXW4 FCAR FCER2 FCMR FCN1 FCN2 FER1L6 FFAR2 FFAR3 FGF16 FGF23 FHAD1 FIMP1 FKBP1A FKBP1B FMO1 FMOD FMR1 FNDC4 FOLH1 FOXN1 FPGT FPGT-TNNI3K FPR1 FREY1 FRG2B FRG2C FRMPD2 FRMPD3 FRS2 FSCN2 FTHL17 FUNDC1 FURIN FUT6 FUT7 FXYD1 FXYD3 FYB2 FYCO1 FZD6 G6PD GAB4 GABARAPL1 GABRA4 GABRB1 GABRB3 GABRP GAGE10 GAGE12B GAGE12H GAGE12J GAGE13 GAGE2E GAL3ST2 GALK1 GALNT12 GALNT2 GALP GALR3 GAPDHS GARIN5B GAS2L2 GBX1 GCKR GCNT7 GDF2 GDPD3 GEMIN5 GFRA2 GFRA4 GFUS GGT6 GH2 GHRH GIMAP5 GIMAP7 GIMAP8 GINS2 GINS3 GJA8 GJB6 GJB7 GJD4 GK GK5 GLIPR1L1 GLOD4 GLP2R GLRX5 GLT6D1 GLTPD2 GNA11 GNA14 GNAT1 GNB3 GNE GNGT1 GNLY GNPDA1 GOLGA3 GP5 GP9 GPAM GPCPD1 GPI GPIHBP1 GPR142 GPR149 GPR156 GPR160 GPR179 GPR35 GPR4 GPR61 GPRASP2 GPX5 GRAMD2B GRK1 GRM6 GRSF1 GRXCR1 GSAP GSG1L2 GSTP1 GTF2B GTSF1L GUCA2A GUCA2B H2AJ H2AP H2BC3 H3C3 H4C6 HAMP HAO2 HAPLN4 HAUS6 HBD HCAR1 HCK HDC HDHD5 HEATR3 HEATR9 HEBP2 HECW2 HENMT1 HERC6 HGFAC HK1 HK3 HKDC1 HLA-DMB HLA-DPA1 HMGB3 HMGN3 HNRNPF HOMER2 HPDL HPRT1 HPS1 HRCT1 HSFX1 HSFX2 HSPA4L HSPB8 HTATSF1 HTR1A HTR1D HTR2A HTR3C HTRA1 HTRA3 IARS2 ICA1 ICMT IDH3G IDS IDUA IER3IP1 IFI44L IFITM10 IFNA1 IFNAR2 IFNGR2 IFNLR1 IFTAP IGFN1 IGLL1 IGSF23 IL10RA IL13 IL17RE IL18 IL22 IL22RA1 IL2RA IL3 IL31 IL3RA IL7 ILDR1 ILKAP IMMP2L IMMT IMPA1 INPP5D INSL4 INSL5 INTS15 INTS6 INTU IPO5 IPO7 IQCE IQCF6 IQCN IQGAP1 IRAK1BP1 IRAK3 IRAK4 IRF5 IRGC ISG20 ITCH ITGA6 ITGB4 ITIH1 ITIH3 ITIH4 ITM2B ITPRIPL2 IZUMO2 JAML JOSD1 JRK KASH5 KAT8 KBTBD7 KCNA7 KCNE5 KCNG2 KCNH6 KCNIP1 KCNJ18 KCNJ6 KCNJ8 KCNK18 KCNK2 KCNMB1 KCNN4 KCNU1 KDELR2 KDM5C KDM6A KHDC1 KIAA1210 KIDINS220 KIF14 KIF16B KIF17 KIF3A KIF3B KIF4A KIF4B KLHDC8A KLHL1 KLHL12 KLHL25 KLHL38 KLK11 KLK15 KLK3 KLK6 KLK7 KLRD1 KRABD1 KRT23 KRT26 KRT31 KRT37 KRT40 KRT5 KRT7 KRT78 KRT80 KRT81 KRT85 KRT9 KRTAP10-1 KRTAP10-11 KRTAP10-3 KRTAP10-9 KRTAP12-1 KRTAP12-3 KRTAP12-4 KRTAP2-1 KRTAP4-11 KRTAP4-8 KRTAP5-10 KRTAP5-11 KRTAP5-3 KRTAP5-5 KRTAP5-7 KRTAP5-8 KRTAP5-9 KRTAP9-2 KRTAP9-9 KRTDAP KXD1 L3MBTL4 LAIR1 LAIR2 LAMA1 LAMA2 LAMP2 LANCL3 LAP3 LBP LBX2 LCN1 LCN10 LCN15 LCN6 LCN9 LCP1 LDAH LDHAL6A LDHC LDLRAD1 LEMD3 LEUTX LFNG LGALS2 LGALS8 LHPP LILRA2 LILRA4 LILRA5 LILRB2 LILRB3 LILRB4 LIMS3 LIN28B LINGO3 LIPH LMAN1 LMNB2 LMO2 LOC102724652 LONP1 LPAR5 LPIN1 LRRC14B LRRC25 LRRC43 LRRC4C LRRC63 LRRC72 LRRC74A LRRTM3 LRTM2 LTA4H LTBP2 LTBP4 LTO1 LUC7L LUC7L3 LY6E LY75 LY75-CD302 LYPD3 LYPD4 LYPLAL1 LYRM1 LYSMD4 M1AP MAB21L3 MACROD1 MACROD2 MAFK MAGEA1 MAGEA10 MAGEA12 MAGEA3 MAGEA4 MAGEA9 MAGEA9B MAGEB6 MAGEB6B MAGEE2 MAJIN MAP1LC3B2 MAP4K5 MAP7D2 MAPK8 MAS1 MAST3 MATK MB MBD3L2 MBD3L2B MBIP MBTPS2 MC2R MCC MCCC1 MCCC2 MCF2L2 MCMDC2 MED14 MED24 MEFV MEI1 MEI4 MEIG1 MEIOC METTL27 METTL3 METTL5 MFN1 MFSD1 MFSD12 MFSD8 MGAT4D MICOS13 MICU2 MINAR2 MIOS MIS18BP1 MISP MKRN1 MKRN3 MLC1 MLKL MLLT11 MLN MLNR MMEL1 MMP12 MMP13 MMP19 MMP21 MMP28 MMRN2 MNS1 MOB4 MOBP MOK MORC1 MOV10L1 MPP2 MPP7 MPPED1 MPV17L MPZL1 MRGPRE MRGPRG MROH2A MRPL34 MRPL38 MRPL45 MRPS24 MRPS33 MS4A10 MS4A13 MS4A3 MSH4 MSLN MSR1 MSRB1 MSRB2 MT1B MT1G MT1H MT1HL1 MT3 MTNR1A MTNR1B MTX2 MUC15 MUC17 MUC2 MUC5AC MUC5B MVP MX2 MXRA8 MYBL1 MYBPC1 MYBPC3 MYBPH MYG1 MYH1 MYH14 MYL2 MYLK2 MYLK4 MYMK MYO19 MYO1F MYO1H MYO7B MYOG MYOM2 MYOZ1 MYT1L NAA11 NAA20 NAA60 NAGK NANOGNB NANOS2 NAPEPLD NAT8 NBEAL2 NCKAP1 NCOA6 NCR1 NDEL1 NDRG3 NDRG4 NDST4 NDUFAF1 NDUFAF3 NDUFB8 NEB NECTIN4 NEIL2 NEK6 NEUROD2 NEUROD6 NFIC NGLY1 NHEJ1 NHERF4 NHLRC1 NINJ2 NIPAL3 NIPSNAP1 NIPSNAP2 NIPSNAP3B NKD2 NKRF NLE1 NLRP2 NLRP3 NLRP5 NLRP6 NLRP7 NMD3 NMI NNMT NODAL NOMO1 NOMO2 NOMO3 NOP2 NOS3 NOSTRIN NOX3 NOX4 NPAP1 NPB NPBWR1 NPBWR2 NPIPA5 NPIPB15 NPLOC4 NPSR1 NPY NQO1 NR0B2 NR1H3 NR2E3 NRBP1 NRM NRSN1 NSMCE4A NUDT10 NUP42 NWD1 NXF2B NXNL2 OAS2 OAS3 OBP2A OBP2B OCIAD1 OCSTAMP ODAPH ODF1 OGFOD2 OIT3 ONECUT1 OOEP OPA3 OPN1LW OPN1MW OPN4 OPRD1 OR10Q1 OR13C8 OR13J1 OR1A1 OR1F1 OR1I1 OR1J1 OR1K1 OR2H1 OR2V1 OR2Y1 OR3A1 OR4D5 OR4E1 OR56A3 OR5C1 OR5M10 OR5V1 OR6B3 OR7C2 OR7D2 OR7G2 OR8H1 ORM1 ORM2 OSBPL10 OSBPL5 OSGIN1 OSGIN2 OSMR OTC OTOA OTOS OTUD6A OVCH1 OXCT1 P2RX1 P2RY8 PABPC3 PABPC4L PABPN1L PADI4 PADI6 PAEP PAGE1 PAIP1 PAK1 PALM3 PAPOLA PAQR8 PARD6G PARM1 PARP15 PCDHA12 PCDHA2 PCDHA5 PCDHA8 PCDHA9 PCDHB3 PCDHB4 PCDHB6 PCDHB8 PCDHGA11 PCDHGA3 PCDHGA4 PCDHGA5 PCDHGA7 PCDHGB3 PCDHGB4 PCDHGB5 PCDHGC3 PCNX1 PCOLCE PCOLCE2 PCSK1N PCYT1B PDCD1 PDCL2 PDE3B PDE6B PDE6C PDGFD PDHA2 PDIA2 PDPR PDZK1 PELI1 PERM1 PET117 PF4 PFKP PFN2 PGAM2 PGAP1 PGAP6 PHACTR1 PHF11 PHF19 PHF20 PHF24 PHKA1 PIGB PIGH PIGR PIGY PIP5K1A PIRT PKN3 PKP1 PKP3 PLA2G1B PLA2G2D PLA2G2F PLA2G4E PLA2G7 PLAAT5 PLBD1 PLBD2 PLCB2 PLCH2 PLD1 PLD6 PLEK PLEK2 PLEKHA3 PLEKHJ1 PLIN3 PLPP2 PMEPA1 PMIS2 PMP22 PNMA6E PNOC POGLUT3 POLR2D POLR3K PON1 PON3 POTEF POTEG POTEH POTEI POTEJ POU2AF1 PPARD PPARG PPEF2 PPIAL4H PPM1B PPM1E PPP1R10 PPP1R15B PPP1R17 PPP1R26 PPP1R2B PPP1R3A PPP1R3C PPP1R9A PPP2R2A PPP3R2 PQBP1 PRAME PRDM7 PRDX1 PRDX4 PRELID2 PRKAB2 PRKACG PRKCH PRLR PRMT6 PRMT8 PROC PROCR PRODH2 PROK1 PROM2 PROSER2 PRR15L PRR20A PRR20B PRR20C PRR20E PRR20G PRR23E PRRC1 PRRT1B PRSS21 PRSS33 PRSS50 PRSS51 PRSS54 PRSS8 PRTN3 PSAPL1 PSD3 PSMF1 PSMG3 PSORS1C2 PTAFR PTGDR2 PTGES PTGR1 PTPN14 PTPN20 PTPRF PTPRN PTTG2 PTX4 PUF60 PUS7L PVALB PYCARD PYHIN1 QRFPR QSOX2 QTRT1 R3HCC1L RAB11FIP5 RAB27B RAB39B RAB3IL1 RACK1 RAD21L1 RAD51B RAET1E RAET1L RALB RAMAC RAP1A RARB RASGEF1C RASIP1 RASSF6 RBBP6 RBBP8 RBBP8NL RBBP9 RBFOX3 RBL2 RBM10 RBM12B RBM3 RBM43 RBM46 RBP4 RBPJL RD3L RDH11 REC114 REEP3 REPIN1 RERG RETREG3 REXO2 RFC4 RFESD RFX8 RGS14 RHBG RHEX RHOBTB1 RIMKLB RIOX2 RIPK3 RLIM RNF112 RNF144A RNF151 RNF186 RNF2 RNF212 RNF222 RNF224 RNF24 ROS1 RPA1 RPGRIP1 RPH3A RPL11 RPL3 RPL36A-HNRNPH2 RPS6KA1 RPS6KA2 RPS6KC1 RPS7 RPS8 RRAS2 RTBDN RTKN RTL6 RTL8A RTN4R RTP1 RTP2 RTP4 RTP5 RUBCNL RUNDC3B RUNX1 RXRA RYK RYR2 S100B S100P S100Z SAAL1 SACK1A SACK1C SARDH SASH3 SBNO2 SBSN SCAND3 SCART1 SCGB2A1 SCGB2A2 SCGB3A1 SCN7A SCN8A SCNN1D SCNN1G SCRN1 SDAD1 SDC4 SDR42E1 SDR42E2 SEC14L4 SEC14L5 SEC14L6 SEC23A SEC61A2 SEMA4C SERHL2 SERPINA3 SERPINE3 SERPINF1 SETDB1 SFN SGCB SH2B2 SH3GL1 SH3TC1 SHISAL1 SIAH1 SIAH3 SIGIRR SIGLEC11 SIGLEC12 SIGLEC7 SIGLEC8 SIGLEC9 SIGLECL1 SIMC1 SIRPG SKAP1 SKOR2 SLA SLC10A4 SLC11A2 SLC12A3 SLC12A6 SLC13A2 SLC13A4 SLC15A2 SLC16A14 SLC17A3 SLC17A8 SLC18A1 SLC19A1 SLC1A6 SLC20A2 SLC22A11 SLC22A16 SLC22A2 SLC22A9 SLC23A1 SLC24A4 SLC25A16 SLC25A18 SLC25A19 SLC25A33 SLC27A1 SLC29A4 SLC2A10 SLC2A13 SLC2A7 SLC30A10 SLC30A5 SLC35B3 SLC35D2 SLC35E3 SLC35F3 SLC35F4 SLC35G6 SLC38A5 SLC41A2 SLC43A3 SLC45A2 SLC46A2 SLC47A2 SLC51B SLC5A8 SLC67A1 SLC6A13 SLC6A15 SLC6A18 SLC6A19 SLC6A2 SLC7A9 SLC9B1 SLFN12 SLMAP SLN SLURP1 SMCO2 SMIM10 SMIM10L1 SMIM10L2A SMIM10L2B SMIM17 SMIM21 SMIM22 SMIM23 SMIM24 SNCAIP SNUPN SOAT1 SOAT2 SOCS7 SOFU1 SOHLH1 SOHLH2 SORBS2 SOST SP110 SPACA1 SPACA5B SPACA7 SPAG4 SPANXB1 SPANXC SPANXD SPATA16 SPATA18 SPATA19 SPATA31D1 SPATA31H1 SPATS1 SPC25 SPCS1 SPDYC SPDYE4 SPEM2 SPHK1 SPINK9 SPIRE2 SPMAP1 SPNS3 SPOCD1 SPOCK1 SPPL2C SRC SRPK3 SRR SSX4 SSX4B SSX7 ST7L STEAP1 STEAP1B STK16 STK17A STK24 STOM STT3A STX12 STYK1 SULT1A1 SULT1A3 SUMF1 SUMO3 SUN5 SUV39H1 SVOP SYCP1 SYCP2 SYN3 SYNE3 SYNGR2 SYNM SYSRN SYT12 SYT15 SYT3 TAAR2 TAAR6 TAC3 TAC4 TACC2 TACR3 TACSTD2 TAF11L10 TAF11L11 TAF11L12 TAF11L14 TAF11L2 TAF11L3 TAF11L4 TAF11L5 TAF11L6 TAF11L9 TAF1L TAF4B TAF7L TAF9B TAGAP TAL2 TAS1R2 TASOR TBATA TBC1D12 TBC1D13 TBC1D15 TBC1D2B TBC1D3 TBC1D30 TBC1D3B TBC1D3F TBC1D3H TBX10 TC2N TCEANC TCF4 TCL1B TCP10L TCP11X2 TDRD15 TDRD5 TECR TEF TEKTIP1 TEKTL1 TENM2 TENT2 TET3 TEX13B TEX15 TEX36 TEX44 TF TFCP2 TFCP2L1 TFF1 TFF2 TFR2 TGFBR3 TGIF2LX TGM2 TGM3 TGM7 THAP11 THNSL2 THOC3 TJP1 TKTL2 TLDC2 TLE7 TLR3 TLR8 TM4SF5 TMA16 TMBIM4 TMC1 TMC2 TMCC3 TMEM119 TMEM150C TMEM167B TMEM168 TMEM178A TMEM179 TMEM192 TMEM204 TMEM221 TMEM235 TMEM238L TMEM268 TMEM33 TMEM45B TMEM61 TMEM63B TMEM64 TMEM72 TMEM94 TMIGD2 TMPRSS11B TMPRSS12 TMPRSS13 TMPRSS3 TMPRSS4 TMPRSS6 TMPRSS7 TMTC1 TNF TNFRSF13C TNFRSF14 TNFRSF19 TNFRSF1B TNIP2 TNNI1 TNNT2 TOM1 TOR1A TOR1AIP1 TOR1B TPD52L3 TPK1 TPO TPRN TPSAB1 TPSB2 TPSD1 TPSG1 TPTE TRAM1L1 TRAPPC2L TRARG1 TRIM10 TRIM15 TRIM23 TRIM4 TRIM45 TRIM5 TRIM58 TRIM6 TRIM6-TRIM34 TRIM61 TRIM64B TRIM68 TRIM74 TRIT1 TRPM5 TRPV2 TRPV3 TRPV5 TRPV6 TSACC TSPAN7 TSPYL5 TTC22 TTC23L TTC34 TTC39A TTLL2 TTLL6 TULP2 TUSC1 TXNL4B TXNRD3 TYROBP UBA7 UBE2T UBE2Z UBE4B UBR3 UCN3 UCP2 UFC1 UGDH UGT1A1 UGT1A3 UGT1A7 ULK1 UNC13D UNC45A UNC93A UNK UNKL UPB1 UPK1B UQCRHL URAD UROC1 USH1C USP11 USP17L1 USP17L10 USP17L11 USP17L12 USP17L13 USP17L15 USP17L17 USP17L18 USP17L19 USP17L20 USP17L22 USP17L23 USP17L24 USP17L27 USP17L28 USP17L30 USP26 USP43 USP47 USP50 USP8 UTP25 UTS2R VDR VGLL4 VIPR1 VKORC1L1 VPS13D VPS72 VSIG1 VSTM1 VTCN1 WAS WDFY4 WDR13 WFDC1 WHR1 XAF1 XAGE2 XAGE3 XAGE5 XG XKR5 XPNPEP1 XRCC5 YEATS2 YIPF6 ZBP1 ZBTB32 ZC3H14 ZC3HAV1L ZCCHC13 ZDHHC1 ZDHHC11 ZDHHC18 ZEB1 ZFAND1 ZFP3 ZFP42 ZFP90 ZFP92 ZFYVE19 ZG16B ZNF107 ZNF114 ZNF121 ZNF142 ZNF169 ZNF177 ZNF185 ZNF200 ZNF212 ZNF229 ZNF253 ZNF254 ZNF266 ZNF268 ZNF280A ZNF280D ZNF354C ZNF358 ZNF385D ZNF404 ZNF418 ZNF420 ZNF431 ZNF433 ZNF439 ZNF44 ZNF441 ZNF444 ZNF449 ZNF468 ZNF492 ZNF500 ZNF506 ZNF518A ZNF528 ZNF534 ZNF540 ZNF550 ZNF560 ZNF578 ZNF585A ZNF586 ZNF597 ZNF605 ZNF606 ZNF619 ZNF620 ZNF626 ZNF641 ZNF660 ZNF670 ZNF716 ZNF717 ZNF718 ZNF723 ZNF726 ZNF729 ZNF732 ZNF735 ZNF736 ZNF746 ZNF750 ZNF75D ZNF799 ZNF80 ZNF81 ZNF829 ZNF831 ZNF846 ZNF875 ZNF879 ZNF880 ZNF99 ZNHIT6 ZP1 ZP3 ZSCAN18 ZSCAN4 ZSCAN5B ZXDA ZXDB ZYG11B
Column: mmc7.xlsx-Promoters_hESC-methylated-Unnamed_0
Caption: substantially higher methylation in CT1 hTSCs compared with WIBR3 hESCs (see Experimental Procedures and **Table S6**)  Table S6. Methylation Data, Related to Figures 5 and 6CpG islands with CT1-hTSC-specific methylation, promoters with hESC-specific methylation, and putative gatekeeper genes and their expression levels in different samples are all shown

Genes (2042): AADACL4 ABCA4 ABCB9 ABCC6 ABCC9 ABCG5 ABHD12B ABO ABRA ACACB ACBD6 ACER1 ACP1 ACP4 ACP5 ACR ACSF3 ACSM5 ACTB ACTL8 ACTL9 ACTN4 ACTR3B ACY3 ADAMTSL2 ADAP1 ADARB1 ADGRA1 ADGRD1 ADGRE2 ADM2 ADRA1B AEBP2 AFF2 AGAP2 AGBL1 AGFG1 AGO1 AGTR1 AGXT AHSP AIMP1 AKAP14 AKT1S1 ALDH1A1 ALDH1A3 ALDH5A1 ALDOB ALG1L2 ALKBH2 ALOX12 ALPI ALPP AMBP AMER3 ANAPC1 ANAPC16 ANGPT2 ANKMY1 ANKRD2 ANKRD20A1 ANKRD29 ANKRD30BL ANKRD37 ANKRD44 ANKRD46 ANKRD55 ANKRD62 ANKRD65 ANKRD7 ANXA8L1 AP1M2 AP3S2 APBB1IP APC APOBEC1 APOBEC3A APOBR APOC3 APOL1 APOOL AQP1 AQP10 AQP12A AQP12B AQP7 AQP8 ARB2A ARHGAP33 ARHGAP36 ARHGAP8 ARHGDIB ARHGEF15 ARHGEF19 ARHGEF35 ARHGEF5 ARHGEF6 ARL14EPL ARL4A ARMC3 ARMC5 ARMCX1 ARMCX4 ARMS2 ARPC1B ARSF ARSH ARSL ART1 ASB10 ASB11 ASB18 ASB4 ASPDH ASPG ATCAY ATE1 ATF5 ATF6 ATG4C ATG4D ATG5 ATIC ATOH8 ATP1A4 ATP4A ATP6AP1 ATP6AP2 ATP6V0A1 ATP6V0A4 ATP6V1G2 ATP8A2 ATP9A ATRX ATXN3 AVP AXDND1 AZGP1 AZU1 B3GALNT1 BAG2 BANF2 BANK1 BANP BATF BCL2A1 BCL2L10 BDH1 BDP1 BEST2 BET1 BEX1 BEX5 BHMT BHMT2 BIN2 BNIP5 BOD1L2 BOLL BPI BPIFA3 BPIFB2 BPIFB3 BPIFC BRCA2 BRCC3 BRD3 BRDT BRICD5 BRWD1 BSG BSND BSPH1 BST1 BTN1A1 BTNL2 BTNL8 BTNL9 C10orf95 C11orf16 C11orf21 C11orf96 C13orf46 C14orf180 C15orf61 C16orf89 C17orf107 C19orf25 C19orf33 C1D C1GALT1C1L C1QB C1QTNF3 C1QTNF8 C1S C1orf226 C1orf87 C22orf42 C2orf80 C4orf54 C5AR2 C5orf58 C5orf63 C6orf118 C6orf132 C7orf33 C8orf90 C9orf43 C9orf57 CAB39 CABP2 CABYR CACNA2D2 CACNA2D4 CALCB CALHM2 CALHM3 CALML6 CALN1 CAMK2A CAMK2B CAMK4 CAMKK2 CAMP CANX CAPN12 CAPN13 CAPN2 CAPN3 CAPN6 CAPN9 CAPNS1 CAPS CAPS2 CARD14 CARS1 CASP10 CASP7 CASP8 CAT CATIP CATSPERT CBFA2T3 CBLB CBLC CBLL2 CCDC120 CCDC125 CCDC150 CCDC166 CCDC170 CCDC183 CCDC197 CCDC198 CCDC47 CCDC68 CCDC69 CCDC74A CCDC9 CCIN CCK CCKAR CCL17 CCN5 CCNP CCSAP CCSER2 CCT3 CD22 CD274 CD300C CD300LB CD300LD CD300LF CD302 CD33 CD34 CD4 CD40 CD81 CD82 CD8A CD93 CDC42EP3 CDH1 CDH17 CDH7 CDK20 CDON CEACAM18 CEACAM20 CENPVL1 CENPVL2 CEP295 CEP85 CERS3 CETP CFAP100 CFAP300 CFAP43 CFAP97D2 CFC1 CFDP1 CFHR5 CFLAR CFP CGB1 CGB2 CGB3 CGB5 CGB8 CGN CGREF1 CHAC1 CHAF1B CHFR CHI3L2 CHP2 CHPT1 CHRM1 CHRM4 CHRNA3 CHRNA4 CHRNB3 CHST4 CHUK CIB4 CIMAP1B CIMAP1C CIMAP1D CIMIP1 CIMIP2C CKLF CLCN4 CLDN11 CLDN14 CLDN18 CLDN24 CLDN25 CLDN34 CLDN4 CLDN5 CLEC10A CLEC14A CLEC17A CLEC18B CLEC18C CLEC3A CLIC3 CLNS1A CLPS CLTB CLXN CMAS CNFN CNIH4 CNPY1 CNTN2 COASY COG5 COG7 COL14A1 COL20A1 COL6A3 COL8A2 COMMD7 COMT COPS9 COX4I1 COX5A CPA6 CPE CPHXL CPHXL2 CPLX2 CPNE1 CPNE3 CPNE4 CPQ CR1L CRACR2A CRCP CREB3L1 CREB5 CREBZF CRH CRK CRNKL1 CROCC2 CRYGC CSAG1 CSAG3 CSF1R CSF2RA CSH1 CSNK2A3 CST6 CT45A5 CT47A11 CT47A12 CT47C1 CT55 CT83 CTAGE1 CTHRC1 CTPS2 CTRC CTSB CTSF CTSO CTXN3 CXCL5 CYB5B CYGB CYP11B2 CYP19A1 CYP1A2 CYP26C1 CYP2C18 CYP2E1 CYP2W1 CYP4X1 CYTL1 D2HGDH DAG1 DAGLB DAPP1 DAW1 DBH DCAF12L2 DCAF8L1 DCDC2C DDB2 DDO DDRGK1 DDX43 DDX53 DEFB1 DEFB124 DEFB129 DEFB136 DENND10 DENND2A DENND6A DEPDC7 DEUP1 DHRS4L2 DHRS7B DHRSX DHX15 DHX33 DIO1 DIPK1C DLEC1 DMBX1 DMRTA1 DMRTC1 DMRTC2 DNAAF6 DNAH17 DNAH6 DNAH8 DNAI2 DNAJC15 DNAJC18 DNAJC2 DNAJC7 DNM1L DOC2A DOCK2 DPEP2NB DPEP3 DPM2 DPPA2 DPPA5 DPYSL3 DRC11 DRC11L DRC2 DRD5 DSG3 DTX1 DUOX1 DUOXA1 DUSP19 DUSP23 DUSP26 DUXB DVL3 DYNC2I1 DYNLT3 E2F6 EBNA1BP2 EBP ECE2 ECHDC3 ECM1 ECPAS EDARADD EDDM3B EDF1 EDNRA EDNRB EEF1A1 EEF2K EEFSEC EFCAB13 EFCAB9 EFHC2 EGFL6 EGFL7 EHHADH EID1 EIF2AK1 EIF2B3 EIF2D EIF3L EIF5AL1 ELANE ELF5 ELMO3 ELMOD3 ELOA2 EMC10 EML1 ENG ENGASE ENKUR ENPP2 ENPP7 ENTHD1 EPB41L3 EPHX4 EPPIN EPS8L2 EPSTI1 EQTN ERCC6L ERICH3 ERLN ERMN ERN1 ERN2 ERVFRD-1 ERVMER34-1 ERVV-2 ERVW-1 ESYT3 ETNPPL ETV4 EVPL EXD2 EXO5 EXOC6 EXOC6B EYA4 EZH1 EZHIP F10 F5 F7 FABP1 FAM110B FAM114A1 FAM117A FAM13B FAM151A FAM153A FAM162B FAM163B FAM193B FAM217A FAM217B FAM236A FAM236D FAM240A FAM24B FAM47A FAM47C FAM90A10 FAM90A14 FAM90A17 FAM90A23 FAM90A7 FAM90A9 FAM9A FANCA FANCL FBXL4 FBXO25 FBXO28 FBXO4 FBXO6 FBXW4 FCAR FCER2 FCMR FCN1 FCN2 FER1L6 FFAR2 FFAR3 FGF16 FGF23 FHAD1 FIMP1 FKBP1A FKBP1B FMO1 FMOD FMR1 FNDC4 FOLH1 FOXL3 FOXN1 FPGT FPGT-TNNI3K FPR1 FREY1 FRG2B FRG2C FRMPD2 FRMPD3 FRS2 FSCN2 FTHL17 FUNDC1 FURIN FUT6 FUT7 FXYD1 FXYD3 FYB2 FYCO1 FZD6 G6PD GAB4 GABARAPL1 GABRA4 GABRB1 GABRB3 GABRP GAGE10 GAGE12B GAGE12H GAGE12J GAGE13 GAL3ST2 GALK1 GALNT12 GALNT2 GALP GALR3 GAPDHS GARIN5A GARIN5B GAS2L2 GBX1 GCKR GCNT7 GDF2 GDPD3 GEMIN5 GFRA2 GFRA4 GFUS GGT6 GH2 GHRH GIMAP5 GIMAP7 GIMAP8 GINS2 GINS3 GJA8 GJB6 GJB7 GJD4 GK GK5 GLIPR1L1 GLOD4 GLP2R GLRX5 GLT6D1 GLTPD2 GNA11 GNA14 GNAT1 GNB3 GNE GNGT1 GNLY GNPDA1 GOLGA3 GP5 GP9 GPAM GPCPD1 GPI GPIHBP1 GPR142 GPR149 GPR156 GPR160 GPR179 GPR35 GPR4 GPR61 GPRASP2 GPX5 GRAMD2B GRK1 GRM6 GRSF1 GRXCR1 GSAP GSG1L2 GSTP1 GTF2B GTSF1L GUCA2A GUCA2B H2AJ H2AP H2BC3 H3C3 H4C6 HAMP HAO2 HAPLN4 HAUS6 HBD HCAR1 HCK HDC HDHD5 HEATR3 HEATR9 HEBP2 HECW2 HENMT1 HERC6 HGFAC HK1 HK3 HKDC1 HLA-DMB HLA-DPA1 HMGB3 HMGN3 HNRNPF HOMER2 HPDL HPRT1 HPS1 HRCT1 HSFX1 HSFX2 HSPA4L HSPB8 HTATSF1 HTR1A HTR1D HTR2A HTR3C HTRA1 HTRA3 IARS2 ICA1 ICMT IDH3G IDS IDUA IER3IP1 IFI44L IFITM10 IFNA1 IFNAR2 IFNAR2-IL10RB IFNGR2 IFNLR1 IFTAP IGFN1 IGLL1 IGSF23 IL10RA IL13 IL17RE IL18 IL22 IL22RA1 IL2RA IL3 IL31 IL3RA IL7 ILDR1 ILKAP IMMP2L IMMT IMPA1 INPP5D INSL4 INSL5 INTS15 INTS6 INTU IPO5 IPO7 IQCE IQCF6 IQCN IQGAP1 IRAK1BP1 IRAK3 IRAK4 IRF5 IRGC ISG20 ITCH ITGA6 ITGB4 ITIH1 ITIH3 ITIH4 ITM2B ITPRIPL2 IZUMO2 JAML JOSD1 JRK KASH5 KAT8 KBTBD7 KCNA7 KCNE5 KCNG2 KCNH6 KCNIP1 KCNJ18 KCNJ6 KCNJ8 KCNK18 KCNK2 KCNMB1 KCNN4 KCNU1 KDELR2 KDM5C KDM6A KHDC1 KIAA1210 KIDINS220 KIF14 KIF16B KIF17 KIF3A KIF3B KIF4A KIF4B KLHDC8A KLHL1 KLHL12 KLHL25 KLHL38 KLK11 KLK15 KLK3 KLK6 KLK7 KLRD1 KRABD1 KRT23 KRT26 KRT31 KRT37 KRT40 KRT5 KRT7 KRT78 KRT80 KRT81 KRT85 KRT9 KRTAP10-1 KRTAP10-11 KRTAP10-3 KRTAP10-9 KRTAP12-1 KRTAP12-3 KRTAP12-4 KRTAP2-1 KRTAP4-11 KRTAP4-8 KRTAP5-10 KRTAP5-11 KRTAP5-3 KRTAP5-5 KRTAP5-7 KRTAP5-8 KRTAP5-9 KRTAP9-2 KRTAP9-9 KRTDAP KXD1 L3MBTL4 LAIR1 LAIR2 LAMA1 LAMA2 LAMP2 LANCL3 LAP3 LBP LBX2 LCN1 LCN10 LCN15 LCN6 LCN9 LCP1 LDAH LDHAL6A LDHC LDLRAD1 LEMD3 LEUTX LFNG LGALS2 LGALS8 LHPP LILRA2 LILRA4 LILRA5 LILRB2 LILRB3 LILRB4 LIMS3 LIN28B LINGO3 LIPH LMAN1 LMNB2 LMO2 LOC102724652 LOC128092249 LOC128125818 LOC728392 LOC730098 LONP1 LPAR5 LPIN1 LRRC14B LRRC25 LRRC43 LRRC4C LRRC63 LRRC72 LRRC74A LRRTM3 LRTM2 LTA4H LTBP2 LTBP4 LTO1 LUC7L LUC7L3 LY6E LY75 LY75-CD302 LYPD3 LYPD4 LYPLAL1 LYRM1 LYSMD4 M1AP MAB21L3 MACROD1 MACROD2 MAFK MAGEA1 MAGEA10 MAGEA12 MAGEA3 MAGEA4 MAGEA9 MAGEA9B MAGEB6 MAGEB6B MAGEE2 MAJIN MAP1LC3B2 MAP4K5 MAP7D2 MAPK8 MARCHF11 MARCHF8 MAS1 MAST3 MATK MB MBD3L2 MBD3L2B MBIP MBTPS2 MC2R MCC MCCC1 MCCC2 MCF2L2 MCMDC2 MED14 MED24 MEFV MEI1 MEI4 MEIG1 MEIOC METTL27 METTL3 METTL5 MFN1 MFSD1 MFSD12 MFSD8 MGAT4D MICOS13 MICU2 MINAR2 MIOS MIS18BP1 MISP MKRN1 MKRN3 MLC1 MLKL MLLT11 MLN MLNR MMEL1 MMP12 MMP13 MMP19 MMP21 MMP28 MMRN2 MNS1 MOB4 MOBP MOK MORC1 MOV10L1 MPP2 MPP7 MPPED1 MPV17L MPZL1 MRFAP1L2 MRGPRE MRGPRG MROH2A MRPL34 MRPL38 MRPL45 MRPS24 MRPS33 MS4A10 MS4A13 MS4A3 MSANTD5 MSH4 MSLN MSR1 MSRB1 MSRB2 MT1B MT1G MT1H MT1HL1 MT3 MTNR1A MTNR1B MTX2 MUC15 MUC17 MUC2 MUC5AC MUC5B MVP MX2 MXRA8 MYBL1 MYBPC1 MYBPC3 MYBPH MYG1 MYH1 MYH14 MYL2 MYLK2 MYLK4 MYMK MYO19 MYO1F MYO1H MYO7B MYOG MYOM2 MYOZ1 MYT1L NAA11 NAA20 NAA60 NAGK NANOGNB NANOS2 NAPEPLD NAT8 NBEAL2 NCKAP1 NCOA6 NCR1 NDEL1 NDRG3 NDRG4 NDST4 NDUFAF1 NDUFAF3 NDUFB8 NEB NECTIN4 NEIL2 NEK6 NEUROD2 NEUROD6 NFIC NGLY1 NHEJ1 NHERF4 NHLRC1 NINJ2 NIPAL3 NIPSNAP1 NIPSNAP2 NIPSNAP3B NKD2 NKRF NLE1 NLRP2 NLRP3 NLRP5 NLRP6 NLRP7 NMD3 NMI NNMT NODAL NOMO1 NOMO3 NOP2 NOS3 NOSTRIN NOX3 NOX4 NPAP1 NPB NPBWR2 NPIPA5 NPIPB15 NPLOC4 NPSR1 NPY NQO1 NR0B2 NR1H3 NR2E3 NRBP1 NRM NRSN1 NSMCE4A NUDT10 NUP42 NWD1 NXF2B NXNL2 OAS2 OAS3 OBP2A OBP2B OCIAD1 OCSTAMP ODAPH ODF1 OGFOD2 OIT3 ONECUT1 OOEP OPA3 OPN1LW OPN1MW OPN4 OPRD1 OR10Q1 OR13C8 OR13J1 OR1A1 OR1F1 OR1I1 OR1J1 OR1K1 OR1R1 OR2H1 OR2V1 OR2Y1 OR3A1 OR3A2 OR4D5 OR4E1 OR56A3 OR5C1 OR5M10 OR5V1 OR6B3 OR7C2 OR7D2 OR7G2 OR8H1 ORM1 ORM2 OSBPL10 OSBPL5 OSGIN1 OSGIN2 OSMR OTC OTOA OTOS OTUD6A OVCH1 OXCT1 P2RX1 P2RY8 PABPC3 PABPC4L PABPN1L PADI4 PADI6 PAEP PAGE1 PAIP1 PAK1 PALM3 PAPOLA PAQR8 PARD6G PARM1 PARP15 PCDHA12 PCDHA2 PCDHA5 PCDHA8 PCDHA9 PCDHB3 PCDHB4 PCDHB6 PCDHB8 PCDHGA11 PCDHGA3 PCDHGA4 PCDHGA5 PCDHGA7 PCDHGB3 PCDHGB4 PCDHGB5 PCDHGC3 PCNX1 PCOLCE PCOLCE2 PCSK1N PCYT1B PDCD1 PDCL2 PDE3B PDE6B PDE6C PDE6G PDGFD PDHA2 PDIA2 PDPR PDZK1 PELI1 PERCC1 PERM1 PET117 PF4 PFKP PFN2 PGAM2 PGAP1 PGAP6 PHACTR1 PHF11 PHF19 PHF20 PHF24 PHKA1 PIGB PIGH PIGR PIGY PIP5K1A PIRT PKN3 PKP1 PKP3 PLA2G1B PLA2G2D PLA2G2F PLA2G4E PLA2G7 PLAAT5 PLBD1 PLBD2 PLCB2 PLCH2 PLD1 PLD6 PLEK PLEK2 PLEKHA3 PLEKHJ1 PLIN3 PLPP2 PMEPA1 PMIS2 PMP22 PNMA6E PNOC POGLUT3 POLR2D POLR3K PON1 PON3 POTEF POTEG POTEH POTEI POTEJ POU2AF1 PPARD PPARG PPEF2 PPIAL4H PPM1B PPM1E PPP1R10 PPP1R15B PPP1R17 PPP1R26 PPP1R2B PPP1R3A PPP1R3C PPP1R9A PPP2R2A PPP3R2 PQBP1 PRAME PRDM7 PRDX1 PRDX4 PRELID2 PRKAB2 PRKACG PRKCH PRLR PRMT6 PRMT8 PROC PROCR PRODH2 PROK1 PROM2 PROSER2 PRR15L PRR20A PRR20B PRR20C PRR20E PRR20G PRR23E PRRC1 PRRT1B PRSS21 PRSS33 PRSS51 PRSS54 PRSS8 PRTN3 PSAPL1 PSD3 PSMF1 PSMG3 PSORS1C2 PTAFR PTGDR2 PTGES PTGR1 PTPN14 PTPN20 PTPRF PTPRN PTTG2 PTX4 PUF60 PUS7L PVALB PWWP4 PYCARD PYHIN1 QRFPR QSOX2 QTRT1 R3HCC1L RAB11FIP5 RAB27B RAB39B RAB3IL1 RACK1 RAD21L1 RAD51B RAET1E RAET1L RALB RAMAC RAP1A RARB RASGEF1C RASIP1 RASSF6 RBBP6 RBBP8 RBBP8NL RBBP9 RBFOX3 RBL2 RBM10 RBM12B RBM3 RBM43 RBM46 RBP4 RBPJL RD3L RDH11 REC114 REEP3 REPIN1 RERG RETREG3 REXO2 RFC4 RFESD RFX8 RGS14 RHBG RHEX RHOBTB1 RIMKLB RIOX2 RIPK3 RLIM RNF112 RNF144A RNF151 RNF186 RNF2 RNF212 RNF222 RNF224 RNF24 ROS1 RPA1 RPGRIP1 RPH3A RPL11 RPL3 RPL36A-HNRNPH2 RPS6KA1 RPS6KA2 RPS6KC1 RPS7 RPS8 RRAS2 RTBDN RTKN RTL6 RTL8A RTN4R RTP1 RTP2 RTP4 RTP5 RUBCNL RUNDC3B RUNX1 RXRA RYK RYR2 S100B S100P S100Z SAAL1 SACK1A SACK1C SARDH SARS1 SASH3 SBNO2 SBSN SCAND3 SCART1 SCGB2A1 SCGB2A2 SCGB3A1 SCN7A SCN8A SCNN1D SCNN1G SCRN1 SDAD1 SDC4 SDR42E1 SDR42E2 SEC14L4 SEC14L5 SEC14L6 SEC23A SEC61A2 SEMA4C SERHL2 SERPINA3 SERPINE3 SERPINF1 SETDB1 SFN SGCB SH2B2 SH3GL1 SH3TC1 SHISAL1 SIAH1 SIAH3 SIGIRR SIGLEC11 SIGLEC12 SIGLEC5 SIGLEC7 SIGLEC8 SIGLEC9 SIGLECL1 SIMC1 SIRPG SKAP1 SKOR2 SLA SLC10A4 SLC11A2 SLC12A3 SLC12A6 SLC13A2 SLC13A4 SLC15A2 SLC16A14 SLC17A3 SLC17A8 SLC18A1 SLC19A1 SLC1A6 SLC20A2 SLC22A11 SLC22A16 SLC22A2 SLC22A9 SLC23A1 SLC24A4 SLC25A16 SLC25A18 SLC25A19 SLC25A33 SLC27A1 SLC29A4 SLC2A10 SLC2A13 SLC2A7 SLC30A10 SLC30A5 SLC35B3 SLC35D2 SLC35E3 SLC35F3 SLC35F4 SLC35G6 SLC38A5 SLC41A2 SLC43A3 SLC45A2 SLC46A2 SLC47A2 SLC51B SLC5A8 SLC67A1 SLC6A13 SLC6A15 SLC6A18 SLC6A19 SLC6A2 SLC7A9 SLC9B1 SLFN12 SLMAP SLN SLURP1 SMCO2 SMIM10 SMIM10L1 SMIM10L2A SMIM10L2B SMIM17 SMIM21 SMIM22 SMIM23 SMIM24 SNCAIP SNUPN SOAT1 SOAT2 SOCS7 SOFU1 SOHLH1 SOHLH2 SORBS2 SOST SP110 SPACA1 SPACA5B SPACA7 SPAG4 SPANXB1 SPANXC SPANXD SPATA16 SPATA18 SPATA19 SPATA31D1 SPATA31H1 SPATS1 SPC25 SPCS1 SPDYC SPDYE4 SPEM2 SPHK1 SPINK9 SPIRE2 SPMAP1 SPNS3 SPOCD1 SPOCK1 SPPL2C SRC SRPK3 SRR SSX4 SSX4B SSX7 ST7L STEAP1 STEAP1B STK16 STK17A STK24 STOM STT3A STX12 STYK1 SULT1A1 SULT1A3 SUMF1 SUMO3 SUN5 SUV39H1 SVOP SYCP1 SYCP2 SYN3 SYNE3 SYNGR2 SYNM SYSRN SYT12 SYT15 SYT15B SYT3 TAAR2 TAAR6 TAC3 TAC4 TACC2 TACR3 TACSTD2 TAF11L10 TAF11L11 TAF11L12 TAF11L14 TAF11L2 TAF11L3 TAF11L4 TAF11L5 TAF11L6 TAF11L9 TAF1L TAF4B TAF7L TAF9B TAGAP TAL2 TAS1R2 TASOR TBATA TBC1D12 TBC1D13 TBC1D15 TBC1D2B TBC1D3 TBC1D30 TBC1D3B TBC1D3F TBC1D3H TBX10 TC2N TCEANC TCF4 TCL1B TCP10L TCP11X2 TDRD15 TDRD5 TECR TEF TEKTIP1 TEKTL1 TENM2 TENT2 TET3 TEX13B TEX15 TEX36 TEX44 TF TFCP2 TFCP2L1 TFF1 TFF2 TFR2 TGFBR3 TGIF2LX TGM2 TGM3 TGM7 THAP11 THNSL2 THOC3 TJP1 TKTL2 TLDC2 TLE7 TLR3 TLR8 TM4SF5 TMA16 TMA7B TMBIM4 TMC1 TMC2 TMCC3 TMEM119 TMEM150C TMEM167B TMEM168 TMEM178A TMEM179 TMEM192 TMEM204 TMEM221 TMEM235 TMEM238L TMEM268 TMEM33 TMEM45B TMEM61 TMEM63B TMEM64 TMEM72 TMEM94 TMIGD2 TMPRSS11B TMPRSS12 TMPRSS13 TMPRSS3 TMPRSS4 TMPRSS6 TMPRSS7 TMTC1 TNF TNFRSF13C TNFRSF14 TNFRSF19 TNFRSF1B TNIP2 TNNI1 TNNT2 TOM1 TOR1A TOR1AIP1 TOR1B TPD52L3 TPK1 TPO TPRN TPSAB1 TPSB2 TPSD1 TPSG1 TPTE TRAM1L1 TRAPPC2L TRARG1 TRIM10 TRIM15 TRIM23 TRIM4 TRIM45 TRIM5 TRIM58 TRIM6 TRIM6-TRIM34 TRIM61 TRIM64B TRIM68 TRIM74 TRIT1 TRPM5 TRPV2 TRPV3 TRPV5 TRPV6 TSACC TSPAN7 TSPYL5 TTC22 TTC23L TTC34 TTC39A TTLL2 TTLL6 TULP2 TUSC1 TXNL4B TXNRD3 TYROBP UBA7 UBE2T UBE2Z UBE4B UBR3 UCN3 UCP2 UFC1 UGDH UGT1A1 UGT1A7 ULK1 UNC13D UNC45A UNC93A UNK UNKL UPB1 UPK1B UQCRHL URAD UROC1 USH1C USP11 USP17L1 USP17L10 USP17L11 USP17L12 USP17L13 USP17L15 USP17L17 USP17L18 USP17L19 USP17L20 USP17L22 USP17L24 USP17L27 USP17L28 USP17L30 USP26 USP43 USP47 USP50 USP8 UTP25 UTS2R VDR VGLL4 VIPR1 VKORC1L1 VPS13D VPS72 VSIG1 VSTM1 VTCN1 WAS WDFY4 WDR13 WFDC1 WHR1 XAF1 XAGE2 XAGE3 XAGE5 XG XKR5 XPNPEP1 XRCC5 YEATS2 YIPF6 ZBP1 ZBTB32 ZC3H14 ZC3HAV1L ZCCHC13 ZDHHC1 ZDHHC11 ZDHHC18 ZEB1 ZFAND1 ZFP3 ZFP42 ZFP90 ZFP92 ZFYVE19 ZG16B ZNF107 ZNF114 ZNF121 ZNF142 ZNF169 ZNF177 ZNF185 ZNF200 ZNF212 ZNF229 ZNF253 ZNF254 ZNF266 ZNF268 ZNF273 ZNF280A ZNF280D ZNF354C ZNF358 ZNF385D ZNF404 ZNF418 ZNF420 ZNF431 ZNF433 ZNF439 ZNF44 ZNF441 ZNF444 ZNF449 ZNF468 ZNF492 ZNF500 ZNF506 ZNF518A ZNF528 ZNF534 ZNF540 ZNF550 ZNF560 ZNF578 ZNF585A ZNF586 ZNF597 ZNF605 ZNF606 ZNF619 ZNF620 ZNF626 ZNF641 ZNF660 ZNF670 ZNF716 ZNF717 ZNF718 ZNF723 ZNF726 ZNF729 ZNF732 ZNF735 ZNF736 ZNF737 ZNF746 ZNF750 ZNF75D ZNF799 ZNF80 ZNF81 ZNF829 ZNF831 ZNF846 ZNF875 ZNF879 ZNF880 ZNF99 ZNHIT6 ZP1 ZP3 ZSCAN18 ZSCAN4 ZSCAN5B ZXDA ZXDB ZYG11B
Column: mmc7.xlsx-Promoters_hESC-methylated-Unnamed_1

Paper: PMC7363941 (part 1 of 2)
